Paper: PMC10812568
Source: Rummagene, which extracts columns of genes from supplementary tables. Genes are given as human symbols even where the study used another organism, and not in the table's order.

Column: animals-14-00282.nxml-Table_1-Cytokine_pg_mL
Genes (5): IL10, IL31, IL13, IL2, IL4
